Paper: PMC5608693
Source: Rummagene, which extracts columns of genes from supplementary tables. Genes are given as human symbols even where the study used another organism, and not in the table's order.

Column: 41467_2017_758_MOESM3_ESM.xlsx-version2-TargetGenes-Unnamed_1
Caption: Supplementary Data 2
Genes (293): ABCB1 ABL1 ABL2 ADGRA2 AKT1 AKT2 AKT3 ALDH7A1 ALK APC APOBEC3G AR ARAF ARFRP1 ARID1A ARID1B ARID2 ATF1 ATM ATR ATXN1 AURKA AURKB BAP1 BARD1 BCL2 BCL2A1 BCL2L12 BCL2L2 BCL6 BRAF BRCA1 BRCA2 BRIP1 CARD11 CBL CCND1 CCND2 CCND3 CCNE1 CCNQ CD163L1 CD79A CD79B CDC42 CDC73 CDH1 CDH2 CDH20 CDH5 CDK4 CDK6 CDK8 CDKN1A CDKN1B CDKN2A CDKN2B CDKN2C CEBPA CHEK1 CHEK2 COL1A1 CREBBP CRKL CRLF2 CSF1R CTNNB1 CYLD CYP2C8 CYP2D6 CYP3A4 CYP3A5 DCC DDIT3 DDR2 DNMT3A DOT1L DPYD DUSP2 DUSP4 DUSP6 DYNC1I1 EDNRB EGFR EP300 EPHA3 EPHA5 EPHA6 EPHA7 EPHB1 EPHB4 EPHB6 ERBB2 ERBB3 ERBB4 ERCC2 ERCC6L ERG ETV6 EWSR1 EZH2 FANCA FBXO43 FBXW7 FGFR1 FGFR2 FGFR3 FGFR4 FHIT FKBP9 FLT1 FLT3 FLT4 FOXP4 FSIP1 FUS GAB2 GAK GATA1 GIGYF2 GIPC3 GNA11 GNAQ GNAS GPSM1 GRIN2A GRM3 GSK3A GSTP1 GUCY1A2 HNF1A HOXA3 HRAS HSP90AA1 IDH1 IDH2 IGF1R IGF2R IKBKE IKZF1 IL36A INHBA INSR IRS2 JAK1 JAK2 JAK3 JUN KDM6A KDR KEAP1 KIT KMT2A KRAS LARS1 LRP6 LTK MAP2K1 MAP2K2 MAP2K4 MAP3K1 MAP3K2 MAP3K5 MAP3K9 MCL1 MCTP1 MDM2 MDM4 MEN1 MET MITF MLH1 MPL MRAS MRE11 MSH2 MSH6 MTOR MUTYH MYC MYCL MYCN NF1 NF2 NFKBIE NKX2-1 NOTCH1 NOTCH2 NOTCH3 NOTCH4 NPM1 NRAS NTRK1 NTRK2 NTRK3 PAK3 PALB2 PAX3 PAX5 PBRM1 PDGFB PDGFRA PDGFRB PDPK1 PHLPP2 PIK3CA PIK3CG PIK3R1 PKHD1 PLCG1 PLCH2 POU3F2 PPP6C PRKDC PTCH1 PTCH2 PTEN PTK2B PTPN11 PTPRD PTPRK PYDC2 RAC1 RAC2 RAF1 RARA RASA1 RB1 REL RET RHOT1 RICTOR ROS1 RPTOR RUNX1 RUNX1T1 SF3B1 SHOC2 SMAD2 SMAD3 SMAD4 SMARCA2 SMARCA4 SMARCB1 SMG7 SMO SNX31 SOCS1 SOS2 SOX10 SOX2 SPRED1 SPRY1 SPRY2 SPRY4 SRC STAG2 STAT3 STK11 SUFU TACC1 TAS2R60 TBX22 TCF4 TERT TET2 TGFBR2 TNC TNFAIP3 TNKS TNKS2 TOP1 TP53 TPMT TRPM1 TRPM3 TRRAP TSC1 TSC2 TSHR UGT1A1 UGT1A7 USP9X VAT1L VHL WHR1 WRN WT1 XRCC3 XRCC5 XRCC6 YAP1 ZNF668

Column: 41467_2017_758_MOESM5_ESM.xlsx-version1-TargetGenes-Unnamed_1
Caption: Supplementary Data 4
Genes (533): ABCB1 ABL1 ABL2 ACVR1 ACVR1B ACVR2A ADGRA2 AJUBA AKT1 AKT2 AKT3 ALDH7A1 ALK AMER1 APC APOBEC3G AR ARAF ARFRP1 ARHGAP35 ARID1A ARID1B ARID2 ARID5B ASH2L ASXL1 ASXL2 ATF1 ATM ATR ATRX ATXN1 AURKA AURKB AXIN1 AXIN2 AXL B4GALT3 BAP1 BARD1 BCL10 BCL11B BCL2 BCL2A1 BCL2L12 BCL2L2 BCL6 BCOR BCORL1 BIRC3 BLM BRAF BRCA1 BRCA2 BRD4 BRIP1 BTK CALR CARD11 CBFB CBL CCN6 CCND1 CCND2 CCND3 CCNE1 CCNQ CD163L1 CD274 CD79A CD79B CDC42 CDC73 CDH1 CDH2 CDH20 CDH4 CDH5 CDK12 CDK4 CDK6 CDK8 CDKN1A CDKN1B CDKN2A CDKN2B CDKN2C CEBPA CHD4 CHEK1 CHEK2 CIC CILK1 CKS1B CLDN18 COL1A1 COL2A1 CREBBP CRKL CRLF2 CSF1R CSF3R CTCF CTNNA1 CTNNB1 CUL3 CUX1 CXCR4 CYLD CYP2C8 CYP2D6 CYP3A4 CYP3A5 DAXX DCC DDIT3 DDR2 DDX3X DICER1 DNMT3A DOT1L DPYD DUSP2 DUSP4 DUSP6 DYNC1I1 EBF1 EDNRB EGFR EGR3 EIF1AX ELF3 EMSY EP300 EPCAM EPHA3 EPHA5 EPHA6 EPHA7 EPHB1 EPHB4 EPHB6 EPPK1 ERBB2 ERBB3 ERBB4 ERCC2 ERCC6L ERG ESPL1 ESR1 ESR2 ETS1 ETV6 EWSR1 EZH1 EZH2 FANCA FANCC FANCD2 FANCE FANCF FANCG FANCL FBXO43 FBXW7 FGF10 FGF14 FGF19 FGF23 FGF3 FGF4 FGF6 FGFR1 FGFR2 FGFR3 FGFR4 FH FHIT FKBP9 FLCN FLT1 FLT3 FLT4 FOXA1 FOXA2 FOXL2 FOXO1 FOXO3 FOXP1 FOXP4 FSIP1 FUBP1 FUS FYN GAB2 GAK GATA1 GATA2 GATA3 GID4 GIGYF2 GIPC3 GLI1 GLI2 GNA11 GNA13 GNAQ GNAS GPSM1 GRIN2A GRM3 GSK3A GSK3B GSTP1 GTF2I GUCY1A2 H1-2 H3-3A H3-3B H3-5 H3C2 HDAC9 HGF HIF1A HLA-A HNF1A HOXA3 HOXB13 HRAS HSP90AA1 HSPA2 HSPA5 ID3 IDH1 IDH2 IGF1R IGF2R IKBKE IKZF1 IKZF2 IKZF3 IL36A IL7R INHBA INSR IRF4 IRS2 JAK1 JAK2 JAK3 JAZF1 JUN KAT6A KDM5A KDM5C KDM6A KDR KEAP1 KIT KLF4 KLHL6 KMT2A KMT2B KMT2C KMT2D KRAS LARS1 LEF1 LIFR LRP1B LRP6 LRRK2 LTK MAF MAFB MAP2K1 MAP2K2 MAP2K4 MAP3K1 MAP3K2 MAP3K5 MAP3K7 MAP3K9 MAPK1 MAPK8IP1 MCL1 MCTP1 MDM2 MDM4 MECOM MED12 MEF2B MEN1 MET MGA MITF MLH1 MPL MRAS MRE11 MSH2 MSH6 MTOR MUTYH MYB MYBL1 MYC MYCL MYCN MYD88 MYH9 NAV3 NBN NCOR1 NF1 NF2 NFE2L2 NFE2L3 NFKBIA NFKBIE NIPBL NKX2-1 NOTCH1 NOTCH2 NOTCH3 NOTCH4 NPM1 NRAS NSD1 NSD2 NT5C2 NTRK1 NTRK2 NTRK3 NUP93 NUP98 NUTM1 OR5L1 PAK3 PALB2 PAX3 PAX5 PAX8 PBRM1 PCBP1 PDCD1LG2 PDGFB PDGFRA PDGFRB PDK1 PDPK1 PDS5B PHF6 PHLPP2 PIK3CA PIK3CG PIK3R1 PIK3R2 PIM1 PKHD1 PLCG1 PLCH2 PMS2 POLD1 POLE POLQ POT1 POU3F2 PPM1D PPP2R1A PPP6C PRDM1 PRKACA PRKAR1A PRKCA PRKDC PRSS1 PRX PTCH1 PTCH2 PTEN PTK2B PTPN1 PTPN11 PTPRD PTPRK PTPRT PYDC2 RAC1 RAC2 RAD21 RAD50 RAD51 RAD51C RAD51D RAF1 RARA RASA1 RB1 RBM10 REL RELA RET RHEB RHOA RHOT1 RICTOR RIT1 RNF43 ROS1 RPL22 RPL5 RPTOR RRAS RRAS2 RUNX1 RUNX1T1 SDHA SDHB SDHC SDHD SETBP1 SETD2 SF3B1 SGK1 SH2B3 SHH SHOC2 SIN3A SLITRK6 SMAD2 SMAD3 SMAD4 SMARCA2 SMARCA4 SMARCB1 SMC1A SMC3 SMG7 SMO SNX31 SOCS1 SOS1 SOS2 SOX10 SOX17 SOX2 SOX9 SPEN SPOP SPRED1 SPRY1 SPRY2 SPRY4 SPTA1 SRC SRSF2 SS18 STAG1 STAG2 STAT3 STAT4 STAT5A STAT5B STAT6 STK11 SUFU SUZ12 TACC1 TADA1 TADA2B TAF1 TAS2R60 TBL1XR1 TBX22 TBX3 TCF3 TCF4 TCF7L2 TCL1A TENT5C TERT TET2 TFE3 TFEB TGFBR2 TLR4 TMPRSS2 TNC TNFAIP3 TNFRSF14 TNKS TNKS2 TOP1 TP53 TP63 TPMT TRAF7 TRPM1 TRPM3 TRRAP TSC1 TSC2 TSHR TSHZ2 TSHZ3 TSPY1 UGT1A1 UGT1A7 USP6 USP7 USP9X VAT1L VEZF1 VHL WAPL WHR1 WRN WT1 XPO1 XRCC2 XRCC3 XRCC5 XRCC6 YAP1 YWHAE ZFHX3 ZMYM3 ZNF217 ZNF668 ZNF703 ZRSR2

Column: 41467_2017_758_MOESM7_ESM.xlsx-version3-TargetGenes-Unnamed_1
Caption: TX, p/n No. 5140-53 or Kapa Hyper Prep Kit (Kapa Biosystems, Wilmington, MA, p/n 079**6**)  Supplementary Data 6
Genes (478): ABL1 ABL2 ACVR1 ACVR1B ADGRA2 AJUBA AKT1 AKT2 AKT3 ALK AMER1 APC APOBEC3G AR ARAF ARFRP1 ARHGAP35 ARID1A ARID1B ARID2 ARID5B ASH2L ASXL1 ASXL2 ATF1 ATM ATR ATRX AURKA AURKB AXIN1 AXIN2 AXL BAP1 BARD1 BCL2 BCL2A1 BCL2L1 BCL2L12 BCL2L2 BCL6 BCOR BCORL1 BLM BRAF BRCA1 BRCA2 BRD4 BRIP1 BTG1 BTK CALR CARD11 CBFB CBL CBLB CCN6 CCND1 CCND2 CCND3 CCNE1 CD274 CD79A CD79B CDC42 CDC73 CDH1 CDK12 CDK4 CDK6 CDK8 CDKN1A CDKN1B CDKN2A CDKN2B CDKN2C CEBPA CHD1 CHD2 CHD4 CHD5 CHEK1 CHEK2 CIC CLDN18 CNOT3 COL1A1 COL2A1 CRCT1 CREB1 CREBBP CRKL CSF1R CSF3R CTCF CTNNA1 CTNNB1 CUL3 CUX1 CXCR4 CYLD DCC DDIT3 DDR2 DDX3X DDX41 DGKH DICER1 DIS3 DNAJB1 DNMT3A DOT1L DUSP2 DUSP4 DUSP6 DYNC1I1 EBF1 EDNRB EGFR EGR1 EIF1AX ELF3 ELOC EMSY EP300 EPCAM EPHA2 EPHA3 EPHA5 EPHA7 EPHB1 EPOR ERBB2 ERBB3 ERBB4 ERCC1 ERCC2 ERG ERRFI1 ESPL1 ESR1 ESR2 ETS1 ETV6 EWSR1 EZH1 EZH2 FANCA FANCC FANCE FANCF FANCG FANCL FAT1 FAT3 FBXW7 FGF10 FGF14 FGF19 FGF23 FGF3 FGF4 FGF6 FGFR1 FGFR2 FGFR3 FGFR4 FH FLCN FLT1 FLT3 FLT4 FOXA1 FOXL2 FOXO1 FOXP1 FRS2 FUBP1 FUS FYN GAB2 GATA1 GATA2 GATA3 GLI1 GLI2 GNA11 GNA13 GNAQ GNAS GPC3 GRIN2A GRM3 GSK3B H3-3A H3-3B H3C2 HDAC4 HDAC9 HEY1 HGF HIF1A HMGA2 HNF1A HOXB13 HRAS HSP90AB1 HSPA2 HSPA5 ID3 IDH1 IDH2 IGF1R IGF2 IGF2R IKBKE IKZF1 IKZF2 IKZF3 IL2RB IL7R INHBA INPP4B IPMK IRF4 IRS2 JAK1 JAK2 JAK3 JAZF1 KAT6A KDM5A KDM5C KDM6A KDR KEAP1 KIT KLF4 KLHL6 KMT2A KMT2B KMT2D KNSTRN KRAS LEF1 LIFR LRP1B LRRK2 LZTR1 MAML2 MAP2K1 MAP2K2 MAP2K4 MAP3K1 MAP3K2 MAP3K5 MAP3K7 MAP3K9 MAPK1 MCL1 MDM2 MDM4 MED12 MEF2B MEN1 MET MGA MGMT MITF MLH1 MLH3 MPL MRE11 MSH2 MSH3 MSH6 MTOR MUTYH MYB MYBL1 MYC MYCL MYCN MYD88 MYH9 NAV3 NBN NCKAP5 NCOA2 NCOA3 NCOR1 NF1 NF2 NFE2L2 NFKBIA NFKBIE NIPBL NKX2-1 NOTCH1 NOTCH3 NPM1 NRAS NSD1 NSD2 NT5C2 NTRK1 NTRK2 NTRK3 NUP93 NUTM1 OR5L1 PAK1 PAK3 PALB2 PAX3 PAX5 PAX7 PAX8 PBRM1 PDCD1LG2 PDGFB PDGFRA PDGFRB PDK1 PHF6 PHOX2B PIK3CA PIK3CG PIK3R1 PIK3R2 PLAG1 PLCB4 PMS1 POLD1 POLE POLQ POT1 POU3F2 PPM1D PPP2R1A PPP6C PRDM1 PREX2 PRKACA PRKAG2 PRKAR1A PRKCA PRKCH PRKDC PRKN PTCH1 PTCH2 PTEN PTK2B PTPN1 PTPN11 PTPRB PTPRD PTPRK PTPRT RAC1 RAD21 RAD50 RAD51 RAD51C RAD51D RAF1 RARA RASA1 RASA2 RB1 RBM10 REL RELA RET RHEB RHOA RICTOR RIT1 RNF43 ROBO1 ROS1 RPL10 RPTOR RRAGC RRAS RRAS2 RSPO2 RSPO3 RUNX1 RUNX1T1 SDHB SDHD SETBP1 SETD2 SF3B1 SH2B3 SHH SIN3A SLIT2 SLITRK6 SMAD2 SMAD3 SMAD4 SMARCA2 SMARCA4 SMARCB1 SMC1A SMC3 SMO SNCAIP SOCS1 SOS1 SOS2 SOX10 SOX2 SOX9 SPEN SPOP SPRED1 SPRY1 SPRY2 SPRY4 SPTA1 SRC SRSF2 SS18 STAG2 STAT3 STAT4 STAT6 STK11 SUFU SYK SYNE1 TADA1 TBX3 TCF7L2 TENT5C TERT TET2 TFE3 TFEB TGFBR2 TLR4 TMPRSS2 TNFAIP3 TNFRSF14 TOP1 TOP2A TP53 TRAF3 TRAF7 TRIM28 TSC1 TSC2 TSHR TSHZ2 TSHZ3 TSLP TTYH1 TYK2 U2AF1 USP7 VEGFA VHL WRN WT1 XBP1 XPO1 YAP1 YWHAE ZBTB20 ZFHX3 ZMYM3 ZNF217 ZNF703 ZRSR2
